Paper: PMC8756520
Source: Rummagene, which extracts columns of genes from supplementary tables. Genes are given as human symbols even where the study used another organism, and not in the table's order.

Column: mmc2.xlsx-Table_S1-Unnamed_1
Caption: our SNPs, rs73004951 and rs2294915, replicated the previous NAFLD GWAS loci, TM6SF2 and PNPLA3 (**Table S1**)  Document S2. Tables S1–S6
Genes (14): FABP1, FDFT1, GCKR, HSD17B13, IL17RA, MBOAT7, MTARC1, NCAN, PARVB, PNPLA3, PPP1R3B, SAMM50, TM6SF2, TRIB1

Column: mmc2.xlsx-Table_S3-Unnamed_9
Caption: our SNPs, rs73004951 and rs2294915, replicated the previous NAFLD GWAS loci, TM6SF2 and PNPLA3 (**Table S1**)  Document S2. Tables S1–S6
Genes (49): AKNA, APOC3, ARHGEF19, ARL15, BCL2, BPTF, BUD13, C8orf33, CHEK2, COBLL1, DOCK7, EFNA3, EXOC3L4, EYA2, FUT2, HHIP, HK1, HLA-DQA1, HSPA4, IFT172, JAZF1, KIF9, L3MBTL3, LPL, MAU2, MET, MICAL3, MRC1, MRPS7, NDUFAF6, NEDD4L, PKN2, PPARG, PRKCD, RABL2B, RAF1, RSPO3, SAMM50, SIK3, SKIC2, SMG6, SMIM29, SNRPD3, STAG1, SYN2, TCF7L2, TRIB1, ZMIZ1, ZNF827

Column: mmc2.xlsx-Table_S4-Table_S4_The_GWAS_loci_obtained_with_the_imputed_NAFLD_status_overlapped_with_liver_cis-eQTLs_regulating_50_eQTL_target_genes_eGenes
Caption: our SNPs, rs73004951 and rs2294915, replicated the previous NAFLD GWAS loci, TM6SF2 and PNPLA3 (**Table S1**)  Document S2. Tables S1–S6
Genes (33): AGPAT1, ANGPTL3, ARHGEF19, C12orf43, C4A, CHEK2, CPLANE2, CPN1, CWF19L1, DLG5, DXO, EPHA2, GGA3, GGT1, HLA-C, HLA-DMA, HLA-DQA1, HLA-DQA2, HLA-DQB1, HLA-DQB2, HLA-DRB1, HLA-DRB5, JAZF1, L3MBTL3, MICB, MKRN2, MRPS7, NOTCH4, NUP85, RNF5, SLC25A19, SPATA31H1, SRR
